Paper: PMC9902593
Gene lists read by software from the paper's tables and supplementary files (Rummagene). Names were converted to human gene symbols, whatever the organism studied; row order is not kept.

Column: Table_1.docx-0-Supplementary_Table_S1_Details_on_primary_antibodies_dilutions_and_retrieval_methods
Caption: Immunohistochemistry (IHC) staining was performed on TMA slides within two weeks of sectioning ( **Supplementary Table S1**)  Click here for additional data file
Genes (18): ADH1B ADRB2 CD163 CD68 CD8A COL11A1 CXCL14 ESR1 FABP4 FAP MUC1 MUC16 PGR POSTN PTGS1 PTGS2 STAT1 TP53
